Paper: PMC9185303
Source: Rummagene, which extracts columns of genes from supplementary tables. Genes are given as human symbols even where the study used another organism, and not in the table's order.

Column: sensors-22-04110.nxml--Criteria; sensors-22-04110.nxml--Unnamed_0
Caption: matrix to the border approximation area qij=vij−gj, i=1,21¯ are calculated by using SGC1 formula (**Table 7**)  The matrix of distances to the border approximation area QC1C2C3C4C5C6C7C8C9C10C11C12C13C14C15C16C17C18C19C20C21
Genes (12): C7, SUPT20H, PLAC8, C2, C3, C5, C6, C9, C12orf57, BBS9, C4A, TBL1XR1
